Paper: PMC11855034
Gene lists read by software from the paper's tables and supplementary files (Rummagene). Names were converted to human gene symbols, whatever the organism studied; row order is not kept.

Column: ijms-26-01763.nxml-Table_1-EA_hy926; ijms-26-01763.nxml-Table_1-HCAECs; ijms-26-01763.nxml-Table_1-All_Cell_Lines; ijms-26-01763.nxml-Table_1-Unnamed_6; ijms-26-01763.nxml-Table_1-Unnamed_8; and 13 more
Genes (8): SDHA GAPDH RPLP1 ACTB RPL13A PPIA B2M TBP
